Paper: PMC12367553
Gene lists read by software from the paper's tables and supplementary files (Rummagene). Names were converted to human gene symbols, whatever the organism studied; row order is not kept.

Column: 41562_2025_2132_MOESM3_ESM.pdf-0-Unnamed_0
Genes (5): FMOD, LIPG, MTR, RELN, UBXN11
